Paper: PMC3541020
Gene lists read by software from the paper's tables and supplementary files (Rummagene). Names were converted to human gene symbols, whatever the organism studied; row order is not kept.

Column: v1.xml-Table_1-Gene
Genes (16): BDNF, ETV5, FTO, GNPDA2, KCTD15, LYPLAL1, MAF, MC4R, NEGR1, NPC1, NRXN3, SEC16B, SH2B1, SLC9A6, TFAP2B, TMEM18
